Paper: PMC11681589
Source: Rummagene, which extracts columns of genes from supplementary tables. Genes are given as human symbols even where the study used another organism, and not in the table's order.

Column: JAH3-13-e036872.nxml-Table_1-Gene_symbol
Genes (16): SC5D, FABP5, NPPB, SLC6A4, AQP3, ZFAND2A, CXCL9, ABRA, RPL27A, B3GALT2, P2RY6, RND1, FMO2, IL1A, FBXO40, CCL21

Column: JAH3-13-e036872.nxml-Table_2-Gene_symbol
Genes (7): CHRDL1, NR4A2, MEDAG, SERPINB2, PTX3, NPSR1, GMNN
